Source: Rummagene, which extracts columns of genes from supplementary tables. Genes are given as human symbols even where the study used another organism, and not in the table's order.

Genes (572): AAK1 AASS ABHD11 ACBD4 ACER3 ACOX1 ACVRL1 ADAP2 ADAT1 ADGRE2 AFMID AGMAT AHR AK3 AKAP5 AKIP1 ALDH6A1 ALG10 ALG9 ANAPC16 ANKEF1 ANKLE1 ANKRD6 AP1S3 AP3S2 AP4S1 AP5B1 AP5S1 APAF1 APOBEC3F APOE APOL1 APOL6 APOOL APPL1 ARHGAP11A ARL16 ARL17A ARPIN ARSA ARSD ATF7IP ATG12 ATG14 ATM ATP2A2 ATXN3 AURKA BBS5 BCR BMAL2 BORCS8 BPNT1 BRCA2 BSDC1 C10orf143 C11orf58 C15orf40 C17orf75 C19orf12 C9orf85 CA5B CALCOCO2 CAMK1D CARM1 CASP10 CASP6 CASP8 CASP9 CBFA2T2 CBX5 CC2D1B CCDC120 CCDC124 CCDC125 CCDC80 CCL28 CCNYL1 CCR5 CD302 CDC5L CEBPZOS CENPL CENPN CEP104 CEP97 CFAP418 CFLAR CHEK1 CILK1 CLCC1 CLEC2D CLN8 CLU COL18A1 COL3A1 COX18 COX6C CPM CPPED1 CPT1A CRCP CRTC1 CTAGE1 CTC1 CTSB CTSC CTSS CWF19L1 CYCS CYP20A1 DACT3 DCAF16 DCLRE1C DCTN5 DDX46 DDX52 DENND6A DESI1 DFFA DHFR DHFR2 DHODH DHTKD1 DIS3L DMAC2L DNAJC24 DOP1B DPY19L4 DTD2 DTWD2 DUSP18 DYNC1I2 EEF1D EEF1G EEF2K EFHC1 EID2B EIF5AL1 EMC1 EMP2 ERCC6L2 ERO1A ESR2 EXOC5 EXOSC2 F11R FAABTP FAHD1 FAM120B FAM20B FANCD2 FASTKD2 FBXL18 FBXL20 FBXW8 FCF1 FGD6 FLAD1 FOXK1 FOXRED2 GARIN1A GAS2L3 GATC GATD1 GBP4 GFOD2 GFPT1 GGA2 GGCX GINS1 GINS4 GJC1 GK5 GMEB1 GNB4 GNE GNL3L GNPNAT1 GOLGA3 GPLD1 GPR65 GPX8 GRK3 GRN GRSF1 GRWD1 GSTCD GTF2H3 GTPBP10 H3-3A H3-5 H6PD HASPIN HAUS2 HEATR3 HINT1 HLA-DRB1 HMGB1 HNRNPA1L2 HNRNPM HNRNPUL1 HOOK3 HPSE HYCC2 ICA1L ICE2 ICMT IFNAR1 IFNAR2 IKZF3 IL12RB1 IL17RA IL21R INIP INPP5B IRAK4 JAK3 JMJD6 KCNE3 KIAA1143 KIF1C KLF8 KLHL11 KLHL6 KLRD1 L2HGDH LAMP2 LAMTOR3 LAX1 LIMD1 LNX2 LOC391322 LRIG2 LRRC37A LRRC57 LSM11 LTAP1 LTO1 LYRM7 MAGT1 MAP1LC3B2 MAP4K1 MAP7D3 MAPK13 MAVS MCPH1 MCTS1 MCUR1 MDM4 MECR MED18 METTL16 METTL21A METTL2A METTL2B METTL6 METTL8 MFSD11 MGAT4A MILR1 MISO1 MPHOSPH8 MPRIP MREG MRI1 MRPL30 MRPL52 MRPS10 MRPS16 MRPS21 MRTO4 MSR1 MSS51 MTDH MYO1C NAA40 NAA50 NBDY NBPF1 NBPF11 NBPF12 NBPF14 NBPF15 NBPF3 NBPF9 NDUFC2 NDUFV3 NFAM1 NIBAN1 NICN1 NIT1 NMNAT1 NMT2 NOL9 NOM1 NOP14 NUGGC NUP43 NXPE3 OGFOD3 OPA3 OPTN ORAI2 OSTM1 OTUD7B PABPC3 PAICS PCBD2 PCLAF PDE7A PDIA6 PDP2 PECAM1 PECR PEX13 PEX26 PFAS PGAM5 PGPEP1 PHACTR4 PHAX PHC3 PKNOX1 PLEKHA2 PLEKHG2 PLXDC2 POLA2 POLH POLR1B POLR2J2 POLR2J3 POTEE PPIA PPM1K PPP1R12B PPP1R2B PPP1R3E PPP6C PRR11 PSMB2 PSPH PTGIS PVR PXMP4 QPCTL QRSL1 RAB11FIP4 RAB2B RAB37 RAD1 RAD51 RASA4B RBBP4 RBBP9 RBM3 RBM8A RBMXL1 RBSN RFWD3 RHNO1 RHOF RIGI RINL RLIM RNASEH1 RNF115 RNF125 RNF207 RNF213 RNF216 RPEL1 RPL15 RPL26 RPL27A RPL28 RPL36A RPLP1 RPP14 RPP38 RPS10 RPS3 RPS4X RSKR RSL1D1 SAFB SCAI SCIMP SERBP1 SETSIP SF3B3 SFXN1 SGO1 SGPP1 SGTB SH3BP2 SHE SHPK SINHCAF SIRAL2 SLC12A3 SLC12A6 SLC16A7 SLC25A15 SLC25A32 SLC25A35 SLC25A45 SLC26A2 SLC35A3 SLC35D4 SLC35E1 SLC35E2B SLC35E3 SLC43A2 SLC4A8 SLC66A1 SLC68A1 SLC9A7 SMIM11 SMU1 SMYD4 SNAP29 SNAPC1 SNIP1 SNRNP35 SNRPD3 SNTB2 SNX1 SNX22 SOAT1 SPAG9 SPDYE2 SPN SPRING1 SPRYD7 SPTLC1 SRD5A3 SRP19 SSH1 SSR3 STEEP1 STK10 STK4 STRIP2 SWAP70 SYNJ2BP SYNRG SYT11 SYT15 TAF1 TAF1L TAF8 TANGO2 TCAIM TCEANC2 TCFL5 TEP1 TERF2 TFDP2 TGOLN2 THEM4 TIMM23B TIMM50 TIPE1 TIRAP TMC6 TMED4 TMEM106A TMEM119 TMEM120B TMEM156 TMEM170A TMEM192 TMEM41B TMPO TMT1A TNFRSF9 TOP3A TOR1AIP2 TOX4 TPMT TRAF6 TRIM59 TRIM65 TRIM66 TRIOBP TRMT2B TRPM7 TTC21B TUBA1B TUBGCP2 TUBGCP5 TXNDC15 UBASH3B UBOX5 UBXN2A UBXN7 UGGT1 UQCRHL VHL VMAC VPS41 VPS45 VPS53 XIAP XPNPEP3 XRCC2 ZBTB24 ZBTB3 ZBTB42 ZC3H12D ZDHHC20 ZFP14 ZFP30 ZNF101 ZNF124 ZNF160 ZNF234 ZNF264 ZNF28 ZNF320 ZNF329 ZNF417 ZNF43 ZNF431 ZNF440 ZNF486 ZNF519 ZNF526 ZNF527 ZNF529 ZNF530 ZNF544 ZNF552 ZNF554 ZNF557 ZNF562 ZNF566 ZNF587 ZNF587B ZNF595 ZNF611 ZNF621 ZNF626 ZNF639 ZNF655 ZNF669 ZNF69 ZNF696 ZNF70 ZNF701 ZNF708 ZNF714 ZNF736 ZNF737 ZNF738 ZNF764 ZNF765 ZNF780B ZNF786 ZNF793 ZNF814 ZNF829 ZNF841 ZNF850 ZNG1E ZNG1F ZNHIT6 ZSCAN2 ZSWIM1 ZYG11A ZYG11B
Column: mmc3.xlsx-Table_S3a-Unnamed_4
Caption: B cell samples. This analysis yielded 4605 unique editing sites present in 834 genes (**Tables S3**)  Table S3. RNA editing and DNA mutations in DLBCL samples(A) Unique editing sites in more than 10% of DLBCL (filtering against editing sites identified in normal B cells). (B) Results of Wilcoxon rank-sum tests for differences of mutations number per gene between groups (related to Figure 2)

Paper: PMC10225930
